Paper: PMC7847722
Gene lists read by software from the paper's tables and supplementary files (Rummagene). Names were converted to human gene symbols, whatever the organism studied; row order is not kept.

Column: v1.xml-TABLE_1-Exact_Match
Genes (5): FABP5 DR1 DARS1 NUDCD1 DSTN

Column: v1.xml-TABLE_1-Unnamed_2
Genes (13): FKBP4 OTX2 ARHGAP33 EML1 CBX5 DCBLD2 ABCF3 ATP6V1C2 TNRC6A SLC9A6 FGFR1OP2 RGS7 IPO8
